Paper: PMC12548103
Source: Rummagene, which extracts columns of genes from supplementary tables. Genes are given as human symbols even where the study used another organism, and not in the table's order.

Column: 40164_2025_717_MOESM1_ESM.pdf-3-Gene
Genes (6): CYP2C9 CYP3A4 PTPN1 SLC22A12 SLC22A6 SLC22A8
